Paper: PMC7873836
Source: Rummagene, which extracts columns of genes from supplementary tables. Genes are given as human symbols even where the study used another organism, and not in the table's order.

Column: mmc7.xlsx-TableS5_PGC-high_TE_repressor-Gene_Name
Caption: is likely to be repressed despite an increase in expression of TEs (Figure S2A; **Table S6**)  Table S6. PGC-high TE repressors, related to Figure S2
Genes (19): FKBP6, SUV39H1, TDRD1, SQSTM1, SETDB1, DDX4, TDRKH, TDRD9, MORC1, PIWIL2, HENMT1, PLD6, SAMHD1, MOV10, GTSF1, ASZ1, EXD1, CALCOCO2, PIWIL1

Column: mmc5.xlsx-Pluripotency_signature_sets-Unnamed_1
Caption: See also Figures S1 and S2 and Tables S1 and **S4**  Table S4. Pluripotency signature gene sets, related to Figure S1
Genes (198): ERBB4, TFCP2L1, PHEX, GPR142, TCTA, LIMCH1, EPHB2, OSTF1, ST6GALNAC1, SLC35E4, GALNT3, SPRY1, PRKN, ANXA9, BAD, IL23A, PROM1, IKBKE, PYCARD, FHIT, XPNPEP2, SGK3, AKAP7, SHISA5, LIPH, ALDH1A2, NNT, GLB1, TCIRG1, LRRC4C, SOAT1, GJA4, CHST9, ETHE1, NDNF, DUSP18, IFIH1, GSC, PDGFRA, SPIC, CD244, SYCP3, TRIM22, LEFTY2, PARP9, A2M, SDCBP2, ALDH2, YPEL2, BTBD10, SLC41A1, ARG1, SGIP1, XKR8, AMT, PM20D2, RAC2, OCIAD2, PLCD1, SHF, STAT3, HENMT1, BTN1A1, DTX3L, GNB4, ARMCX1, TRPM4, TMEM92, CMKLR2, MEGF11, RAB38, GCA, GTF2A1L, IL6R, MTUS1, KLF4, ZBTB22, ASPG, CCR1, LZTS1, NRBF2, SIDT2, B2M, MCOLN1, LIMA1, GJB5, PPBP, SLC31A2, ETNPPL, PLIN2, TRIM29, MOB3B, B4GALT1, CD200R1, LRRN3, RIMKLB, HBB, MIDEAS, TLR3, HS3ST5, MPP7, DPPA2, FAM151A, IFI35, RGL1, MPST, RUNX1T1, RPIA, PMM1, LRPAP1, HNF4A, GDF10, CTSL, HAPLN4, IL1R1, PPIP5K1, CFAP44, AREL1, SUOX, SORBS1, USP3, C1QA, AQP3, CNRIP1, IL6ST, RHOBTB1, ACSL5, CYP4F22, TMEM86A, BMAL1, TXNIP, BRDT, CPT1A, RNASE10, WDFY1, SFT2D2, SMPDL3A, ESRRG, PLEKHM1, CPPED1, AVIL, COL14A1, CHST4, SERPINB10, DRAM1, IFNAR1, GPR39, DLX6, CAMK2D, TREML2, GCM1, SELENOM, CCDC198, RAB7B, PNP, AICDA, ADAP2, TMTC1, SCIN, GNPTAB, BCL2L14, B3GNT3, UBE2L6, ARPC1B, MAP3K1, NOCT, MAP1A, STAT5A, ME2, C11orf65, OTX2, GALC, PLBD1, CACNB2, SUSD6, CLIP1, FOXR1, SLC28A2, PWWP2A, FAM111A, NPNT, MINDY1, WWTR1, CHPT1, AOC1, CASP7, CBLN1, STAT2, CHL1, CCPG1, MASP2, SLAMF7, CDC25A, ADIPOR2, ASZ1, IL13RA1, TGFBR3, PGM5

Column: mmc5.xlsx-Pluripotency_signature_sets-Unnamed_2
Caption: See also Figures S1 and S2 and Tables S1 and **S4**  Table S4. Pluripotency signature gene sets, related to Figure S1
Genes (211): SOAT1, ERBB4, BTN1A1, EPHB2, NPNT, NNT, AVIL, TGFBR3, IL13RA1, CAMK2D, DPPA2, CACNB2, GUCY2C, AMT, IL23A, RNASET2, CLIP1, HAVCR1, PHEX, YPEL2, GALNT3, NUCB2, KLF4, AQP3, RNASE10, IFNAR1, CATSPERZ, UBE2L6, ALDH1A2, MIDEAS, ANXA9, GPR39, SCIN, GDF10, NRBF2, SPRY1, CD200R1, GCM1, OCIAD2, STAT5A, IKBKE, TAPBP, CTSL, ARPC1B, SLC28A2, HS3ST5, SYCP3, PRKN, BMAL1, AREL1, LIPH, PGM5, SH3BGRL, WDFY1, RGL1, MPP7, SGIP1, DRAM1, B4GALT1, XKR8, PCDH11X, FAM111A, ETHE1, GNB4, PROM1, LIMA1, ADIPOR2, PZP, B2M, XPNPEP2, SUOX, GCA, BTBD10, GSC, HNF4A, MASP2, PMM1, TMEM86A, CCDC198, ARMCX1, IL6ST, PLIN2, GALC, RHOBTB1, ACSL5, CHL1, CNRIP1, COL14A1, CKMT1A, A2M, RAB7B, AOC1, C1QA, LZTS1, DTX3L, BCL2L14, MTUS1, MED23, ETNPPL, CFAP44, MOB3B, HMGN5, SLC35E4, CCR1, SMPDL3A, S100A7, RUNX1T1, IFIH1, USP3, LIMCH1, LRRC4C, MAP3K1, BAD, ASPG, CPT1A, ASZ1, FAM151A, MPST, B3GNT3, RPIA, AKAP7, IL1R1, LRRN3, DUSP18, PPBP, LEFTY2, SERPINB10, OTX2, SFT2D2, ME2, OSTF1, AICDA, ESRRG, PWWP2A, TFCP2L1, ADAP2, HBB, TMTC1, SULT1E1, PPIP5K1, FOXR1, GLRX, GDPD1, CMKLR2, CBLN1, NDNF, SDCBP2, MCOLN1, CD244, PNP, ST6GALNAC1, TM6SF2, CDC25A, MEGF11, CPPED1, SPIC, SLC41A1, SHISA5, MAP1A, CCPG1, SORBS1, TRIM29, GLB1, STAT3, BRDT, RAC2, SDC4, RIMKLB, FAM107A, PCTP, GJB5, SIDT2, TLR3, NOCT, CASP7, TCIRG1, TCTA, GJA4, TRPM4, SUSD6, ALDH2, GNPTAB, SHF, SLC31A2, SELENOM, PM20D1, PLEKHM1, CHST4, TREML2, LRPAP1, IL6R, WWTR1, PDGFRA, RAB38, CHPT1, IFI35, DLX6, TXNIP, GPR142, GTF2A1L, PM20D2, HENMT1, PLCD1, STAT2, ARG1, FHIT, PARP9, MINDY1, CHST9, TMEM92, KCTD1

Column: mmc5.xlsx-Pluripotency_signature_sets-Unnamed_10
Caption: See also Figures S1 and S2 and Tables S1 and **S4**  Table S4. Pluripotency signature gene sets, related to Figure S1
Genes (181): MAL2, MYO5C, CNN1, BTG1, PEX6, TAGLN, GPR50, SMS, EEF2K, ZMAT4, DRD2, APBA1, KLK10, AXIN2, PCSK1N, CFAP69, DNMT3B, ALPL, CLU, CETN3, IDH2, NMNAT3, TDRKH, MYBL2, STEAP1, USP1, N4BP1, ERBB2, RCC2, NT5C3A, HSPH1, PLD6, YPEL5, C7orf57, CYLD, NFIB, SMARCAD1, KLK5, KIFC2, MKRN1, MSH6, SPATA6, FGF19, LCP1, SESN3, UPP1, ATPAF1, GNMT, SLCO5A1, ACTG2, HELLS, DNMT3A, FRMPD4, SCN3B, UPF3B, EHF, GPR171, ADA2, TRIB3, ZFAND2A, INA, GPX8, CAPN6, NUB1, DNAJB5, NR4A1, DND1, MCTP2, AKR1A1, KIAA1217, NAB2, USH1C, IL21R, PBK, GSPT1, CCN2, GLI1, DYNLT3, ARL14EP, BEND4, ILDR2, SEPTIN6, LRRC47, CITED1, STK31, PHC1, MMP3, SOCS1, MDK, CBX1, NAPEPLD, DLG2, MOV10, NR5A2, ITM2C, JCAD, SYCP3, PRLHR, CXADR, PPIL4, PRCP, RNF152, N4BP2L1, CENPH, LPCAT2, GFOD1, SEPHS1, ARHGAP9, CRLS1, ALX4, SLC10A4, SAMHD1, EDAR, CLCN4, MOXD1, CALCOCO2, KLK4, INSR, RSF1, GFRA2, ATP2A3, NR3C1, RWDD3, MFAP2, FGF4, CNDP2, IGSF8, STK39, PWWP3A, RBM38, MEAK7, SLC25A27, ACADSB, ME3, STAMBPL1, METTL9, LIX1, TFDP2, DLL1, DOCK6, CNOT6L, TSPAN18, SEZ6, TAC1, FOXH1, MAEL, CAB39L, FBP1, PLA2G7, SIRT5, P2RY14, SNTB2, EGR4, KLHL13, SPATA20, TMEM242, RRAGD, GBX2, WIPI1, ARC, CYP39A1, ACP5, USP28, FSTL1, GRSF1, TEX14, SMIM1, GEM, TGFBR1, STAP1, TRIP6, CYP4B1, ZAR1, ACADL, PEX5, SNAI2, ERBB3, AK4, CHPT1, PARVB, HYCC1

Column: mmc5.xlsx-Pluripotency_signature_sets-Unnamed_11
Caption: See also Figures S1 and S2 and Tables S1 and **S4**  Table S4. Pluripotency signature gene sets, related to Figure S1
Genes (190): DOCK6, KLK5, CXADR, CYP39A1, CT55, GPR171, CNOT6L, GNMT, TEX14, SLC25A27, DNMT3B, TRIP6, CITED1, STAMBPL1, NR3C1, TDRKH, RCC2, N4BP2L1, MMP3, PWWP3A, N4BP1, NR5A2, ZAR1, FBP1, WIPI1, CBX1, SLCO5A1, KLK4, NFIB, ME3, GPR50, MSH6, FRMPD4, LRRC47, EEF2K, USP26, ING2, CCN2, MAL2, ARHGAP9, CAPN6, ALPL, MOXD1, DLL1, MYBL2, PDZK1IP1, NT5C3A, JCAD, SCN3B, CLCN4, KLK10, NAB2, TSPAN18, LPCAT2, NMNAT3, POU5F1, USH1C, CYLD, TFDP2, CLU, MYO5C, PHC1, TAC1, FGF4, CIDEA, CETN3, FOXH1, HSPA2, SIRT5, SYCP3, EHF, INSR, EGR4, CRLS1, ATP2A3, ARL14EP, MDK, ERBB2, KIAA1217, DNAJB5, AKR1A1, HELLS, TCEAL9, UPP1, CRHR1, CNDP2, STEAP1, HSPH1, CAB39L, CNN1, ILDR2, IL21R, TGFBR1, ATXN3, ADA2, LIX1, RNF152, SPATA6, AK4, ITM2C, STK31, KLHL13, SAMHD1, AXIN2, STK39, ACTG2, SLC10A4, BEND4, IDH2, GPX8, P2RY14, INA, NBL1, SOCS1, ZFAND2A, GEM, GSPT1, PLA2G7, UPF3B, GFRA2, PBK, SNAI2, MAEL, STAP1, AAMDC, SEZ6, NAPEPLD, PEX6, GBX2, NUB1, DLG2, IGSF8, AKIRIN2, ARC, GLI1, TMEM242, RSF1, RRAGD, ZMAT4, SEPHS1, CFAP69, PEX5, GFOD1, BTG1, MCTP2, YPEL5, USP28, ERBB3, DND1, DRD2, ACADL, SEPTIN6, EDAR, MEAK7, FGF19, SESN3, USP1, PRCP, CHPT1, SNTB2, SPATA20, PARVB, SMARCAD1, HYCC1, PLD6, PCSK1N, MFAP2, ACP5, APBA1, TAGLN, SMS, KIFC2, GRSF1, PRLHR, ACADSB, RAD51D, TRIB3, RWDD3, CENPH, METTL9, MOV10, CALCOCO2, ATPAF1, LCP1, MKRN1, PPIL4, DNMT3A, FSTL1, DYNLT3, RBM38

Column: mmc5.xlsx-Pluripotency_signature_sets-Unnamed_19
Caption: See also Figures S1 and S2 and Tables S1 and **S4**  Table S4. Pluripotency signature gene sets, related to Figure S1
Genes (532): PKD2, GAP43, PDE3A, PRSS33, PTN, BMERB1, ELP4, IL17RA, DPP10, EMP3, G2E3, ATAT1, NT5C, SFRP2, CHAC2, DGKB, ROBO2, GJC1, CLDN3, PMAIP1, GFRA1, CDH3, SULF1, TGFA, NREP, MACROH2A2, PYGM, EAF2, ASTN1, KCNN1, GPM6A, PRDM5, RDH5, SCG3, PGAP1, SEMA6D, NANOG, DNMT3B, GAPDH, SLAIN1, TTC3, LIN28B, DYNC2LI1, CDX4, CEND1, SEMA3C, EFNA5, CLIP3, SFRP1, RAB33A, PAQR9, P2RY1, NXPH2, NPHS1, BRINP2, ANXA1, ID1, FAM169A, WFDC2, ADGRV1, KAT7, EBPL, ZAP70, PNPLA3, MAD2L2, SLC26A5, PLEKHH2, CDCA7L, ZIC3, ARL2BP, SMO, HLCS, LGALSL, RAMP2, SOD1, SLC2A5, ROBO1, INO80D, DOK2, DPEP1, CCDC85B, HEMK1, SLC38A5, LOX, ITM2A, CYBA, CFAP90, TMEM141, KIF5C, FKBP10, BICD1, TMEFF2, TAF7, STK16, HDGFL3, SLC25A35, CYFIP2, ICA1, BLVRA, MGST1, CRABP1, NKAIN4, KCNJ2, SLC39A14, LHPP, FGR, HSD17B7, OLFM2, ZUP1, ETV1, GABRA5, DOK5, ARL3, FDFT1, SINHCAF, CHIC1, FAHD1, A4GALT, CHGA, TKTL1, CCNJL, CCDC28B, MAP1B, QPCT, SLC1A3, AHI1, LTA4H, NQO1, IDI1, FLYWCH2, RAVER2, CDC73, JAKMIP2, TP53I3, ARMCX2, VRTN, TLL1, HS3ST1, SCAF4, LRAT, DPF3, MVD, DRAXIN, TTC39C, TRIM9, LXN, DCBLD2, MACROD1, DYRK3, G3BP2, DOK4, PBX3, FAM171B, RRAGD, TMEM59L, GTF3C1, EIF1B, SLC16A3, SLC1A6, IFITM3, ACSL4, MAPK8IP2, EFEMP1, GSDMD, SLITRK6, MAP2K6, USP11, FGF19, SYT10, ALDOC, BEX4, C1orf21, TNFSF11, LACTB2, USP2, TRAF3IP2, JPH1, PTCH1, IFT80, GRAMD1A, CATSPER1, TNNT1, COX6B2, CRMP1, CNFN, SLC1A5, ARL4A, SLC26A11, SYT11, BBS9, NPM2, KCNK1, TRIB2, TMEM131L, ZNF146, ARMCX3, USP44, FRMD5, CTPS2, GJA1, CEP15, NELL2, ABHD17B, ANO1, TUBA4A, CALB1, ASAP3, SANBR, HECTD2, CRABP2, IQCC, OXT, SLC18B1, GLCCI1, TSTD1, SLITRK3, SFXN5, FZD2, BEX5, ADGRG2, RNF125, WDR38, LDB2, RAB34, FRZB, TMEM254, NLGN3, LSAMP, FRS2, RANGRF, ALDH7A1, CDCA7, PACSIN3, NPY1R, DRC12, SLC22A17, EHD2, TULP1, SENP8, PLSCR4, OAZ2, ZNF644, ADGRL2, HESX1, ETS1, LARP7, ZNF423, IFT27, SLC35F2, MMP2, BAZ2B, CACHD1, ZYG11A, THSD1, GFPT2, IFFO1, MX1, KCNT2, NETO1, CYB5R5, TRERF1, SAMD13, GCNT1, RASSF5, SFXN3, SNCA, TOX, GABRG1, CAV2, STMN3, GAL, MT1A, CD79B, CCDC82, TPMT, BNC2, ABHD8, CCND1, ADCY3, TPM2, SSBP2, WDR35, EFCAB11, CTSO, SCML2, PLS3, SNRPN, GUSB, SEPTIN10, PHGDH, JADE1, HMGCR, PTPRD, BANP, F11R, ECI2, DCT, EGLN3, PMEL, SLC2A6, PIANP, ETV4, ADGRA3, SERPINI1, COL11A1, UNC93B1, UBE2E2, HMGN3, GPM6B, CD70, PCYOX1L, ETV5, MEIS3, TAC3, KCTD16, ENC1, NSG1, CDH9, MECOM, KIAA0408, CMTM5, CYP51A1, CHRNA3, REC8, MMP17, TFEC, BDNF, B4GAT1, PRKRA, NKAPL, NODAL, ABI2, LRRN1, PTGIS, RBM46, IRS1, CA11, LPCAT2, RCAN2, LARGE2, DPYSL5, P3H4, ANGPTL4, GDF3, TDRD10, RFX2, LRCH2, RAB3C, SLC7A3, FBXL7, MB21D2, B4GALT6, ZNF396, PCDH18, CXorf38, DPYSL2, RFXANK, COL9A1, GPR85, VSNL1, GDAP1L1, TMC8, PATZ1, FAM162B, VGLL1, SEZ6L2, TCF4, ALDH3A2, NLRP12, KCNJ3, GUCY1A2, TAS1R1, TMEM216, HDAC9, ABTB3, COL2A1, ORAI3, SLC16A7, BEX3, ELOVL4, BBS2, THBS3, NIBAN1, AIFM2, PCDH9, COX4I2, LAMP5, PRCP, PSIP1, RARG, LIPG, EMB, AXL, CYRIA, CLDN10, STC2, VIM, PSME2, CHD9, MGARP, ZBED5, SYT6, CBLB, CDKL2, PKP4, SYT13, GOLM2, CCDC148, CACNA2D1, UCHL1, PYCR3, PRSS12, PRICKLE1, HEXB, ITGA7, ZNF667, TUT4, STAU2, TGFB1I1, RFX3, BEX1, CLCN6, ZNF385D, CAMKV, PRKACB, CCS, CAPRIN2, IFT57, CCDC6, TRIM13, PDGFA, COL5A2, CDH6, NPAS1, CAPS2, KLK5, QSER1, HHIP, FGFR1, ARL11, ZNF354B, SEMA5B, PCDH10, PDE6D, TMEM74, CCDC88A, SALL2, MAP4K1, TRIM36, DACH1, GRIK5, LRATD1, IVNS1ABP, TMPRSS2, DYNLL1, SORD, TNFSF13B, DYDC2, PIM1, TIPE1, ZBED8L, MID1, CPE, RGMB, PLAT, CYB561, MAGI2, ADK, C7orf25, GPX7, PPEF2, PPP4R4, MPPED2, TMEM62, ZNF260, VSX2, RNF2, KLHDC8B, MGP, GPC4, CLDN9, SC5D, TMEM163, HIGD1B, NPY5R, MAP2, GPRASP2, RBM11, PRDM14, WNT3, LPAR4, STRADA, ACTN3, ZSCAN10, RIPPLY2, BCL11A, SLC4A11, FIGN, FAM151B, DUSP12, USP28, FSTL1, CD200, STK38L, NEIL2, SYNE4, CDKL5, TDP1, ELMOD1, GABRA2, TRIP6, FGF12, CCDC181, DLG2, PAQR7, NBEA, MYO1G, SCN1A, TDRKH, PROKR2, NTHL1, STARD5, FBLIM1, FN3KRP, CRYL1, CAV1, ANPEP, SLC75A1, CXXC4, CREB3, IL17RD, IGFBP4

Column: mmc5.xlsx-Pluripotency_signature_sets-Unnamed_20
Caption: See also Figures S1 and S2 and Tables S1 and **S4**  Table S4. Pluripotency signature gene sets, related to Figure S1
Genes (561): SOD1, CCDC85B, NECAB2, TULP1, MVD, SNCA, ZUP1, PLSCR4, UNC13A, ROBO2, RIPPLY2, CDCA7L, GPRASP3, NLRP12, TDRKH, NTHL1, ABHD17B, BAZ2B, NELL2, TAF7, TTC3, GPX7, SNRPN, CTPS2, RBM46, GLCCI1, BEX4, IFFO1, IGFBP4, RCAN2, AXL, LIN28B, NREP, TAC3, NAP1L3, B4GALT6, IFT27, FAM169A, GDAP1L1, DRC12, STAU2, TCF4, ZBED8L, SAMD13, HESX1, THSD1, EHD2, SLX1A, ANXA1, CLDN3, FXYD6, PTPRD, CCNJL, ETS1, HIGD1B, ETV1, LPCAT2, MGST1, DPYSL5, BDNF, HHIP, EAF2, ZSCAN10, PHGDH, MECOM, NPY5R, EBPL, FIGN, PCDH20, CCDC82, IVNS1ABP, CRABP1, PBX3, SYT11, DPF3, SLC26A5, PSIP1, SC5D, CCND1, ITGA7, HEXB, NT5C, ELMOD1, TDRD10, CHRNA3, COL2A1, KIAA0408, FAM162B, CMTM5, ZNF644, ABHD8, VSNL1, TCEAL2, MAP4K1, GJC1, LARGE2, PROKR2, SLC1A3, CCDC148, PATZ1, TFEC, TPM2, PIM1, DCBLD2, AHI1, P2RY1, MMP2, DNMT3B, ACSL4, MGP, ADK, SCN1A, TMEM141, CDC73, SLC4A11, TMEM59L, PIANP, RFXANK, SLC1A5, RAB3C, PKP4, HLCS, SCML1, PTCH1, GPR85, CLDN10, MB21D2, CHIC1, ADCY3, MEIS3, REEP6, PYGM, LRRN1, SEZ6L2, DOK4, USP11, LIPG, CXCL13, QPCT, BEX3, CXCL16, TNFSF13B, GMPR, TGFA, ARMCX2, USP44, TP53I3, SLC7A3, S100A13, GPM6B, MX1, KCNJ2, KCTD16, NEFM, ADGRG2, SEMA6D, PYCR3, SFXN5, GUCY1A2, P3H4, CRABP2, UBE2E2, FGR, LRCH2, CDH9, MAGI2, RFX2, LAMP5, SFRP1, SLC35F2, ADGRA3, ETV4, ZNF260, MT1A, BEX1, LHPP, CCDC28B, CD79B, B4GAT1, EFNA5, CHD9, A4GALT, VRTN, CACHD1, RGMB, NLGN3, NKAIN4, ZIC3, HDAC9, BIRC7, MID1, TUBA4A, PRUNE2, JPH1, TRIM36, SCG3, ZNF667, PRCP, TRIM9, TDP1, HMGA2, TLL1, COL11A1, LRAT, GPRASP2, UNC93B1, CYP51A1, ANO1, NKAPL, PSME2, GABRA5, ELOVL4, ACYP2, OLFM2, PDE3A, CLIP3, LARP7, GFPT2, NIBAN1, EFCAB11, DACH1, STK16, PCDH18, HSD17B7, TMEM163, SALL2, G2E3, IL17RD, SLC18B1, TMEFF2, IFT80, TRIP6, LMO3, SLITRK3, PMAIP1, DOK2, FDFT1, BMERB1, PKD2, ICA1, NEIL2, SLC1A6, LTA4H, SCAF4, FN3KRP, SEMA5B, BNC2, DPP10, ZNF423, GTF3C1, PRICKLE1, ZNF385D, EIF1B, HMGN3, DUSP12, ID1, GABRA2, RNF125, DPYSL2, IFITM1, ASTN1, RRAGD, SLC25A35, EMP3, GRIK5, CCS, PPP4R4, DYNLL1, RAB34, KIF5C, CYRIA, PTN, BCL11A, SLC38A5, ARL2BP, KLK5, PCOLCE2, TMPRSS2, FGF19, CDX4, BLVRA, TAS1R1, AGTRAP, RDH5, RNF2, ABI2, WDR38, ACTN3, NSG1, EFEMP1, MGARP, KCNN1, PAQR7, SORD, STMN3, DOK5, TTC32, CHAC2, ARL3, CREB3, RASSF5, COL9A1, EGLN3, PMEL, TMEM74, GSDMD, TRERF1, MPPED2, NPAS1, SLC26A11, SENP8, MAP2K6, TMEM216, USP28, CPE, JAKMIP2, NPM2, PDE6D, TUT4, GOLM2, MAOA, PRKACB, HEMK1, SEMA3C, RIPPLY3, PTGIS, GFRA1, CNFN, CRYL1, ADGRL2, KCNT2, PLEKHH2, ARL4A, TMC8, GAP43, CCNB3, CAV2, FBLIM1, SLC16A3, SANBR, TTC39C, RBM11, FRZB, ROBO1, EMB, NBEA, NODAL, SEPTIN10, PPEF2, TIPE1, ADGRV1, CXXC4, PRDM14, ALDH7A1, DRAXIN, SLC22A17, RFX3, RANGRF, GRAMD1A, ZBED5, TOX, HMGCR, STRADA, TNFSF11, LACTB2, CLCN6, ENC1, CYFIP2, OXT, TSTD1, GGCT, ORAI3, ZYG11A, CRMP1, MACROD1, SLAIN1, ZBTB8B, MAP2, CCDC6, FXYD5, PACSIN3, DPEP1, CA11, TCEAL9, ZNF146, PRDM5, GAL, GJA1, IRS1, KAT7, LOX, ATAT1, FAM171B, PIGP, HDGFL3, CLDN9, SLC2A6, ECI2, RESP18, DCT, USP2, WNT3, VSX2, MAP1B, BANP, BBS2, ZNF286A, CDKL2, RAB33A, CEP70, GCNT1, NPY1R, FGF12, GDF3, GNAS, VIM, ARMCX3, CD200, TCEAL4, NPHS1, WFDC2, NETO1, CAPS2, SYT6, ELP4, CDH6, LRATD1, ASAP3, CTSO, PRSS12, DYDC2, TGFB1I1, PKM, PDGFA, MMP17, CHGA, NMB, FGFR1, ALDH3A2, NXPH2, SLC16A7, IFITM3, KCNK1, ABTB3, TMSB4X, LGALSL, GUSB, CD70, TPMT, VGLL1, MRPS6, STC2, TAP2, PNPLA3, SYT13, IQCC, AIFM2, ITM2A, PRKRA, PCDH10, F11R, LPAR4, SERPINI1, ETV5, FLYWCH2, HECTD2, ANGPTL4, KLHDC8B, CDCA7, CDKL5, CALB1, STARD5, BICD1, IL11RA, TRIB2, PLS3, FRMD5, PGAP1, FAM151B, TNNT1, FKBP10, ALDOC, PTPRR, CYBA, SULF1, CHN1, SLC2A5, PLAT, FSTL1, THBS3, RAMP2, CAV1, CDH3, FBXL7, JADE1, IFT57, GPC4, RAVER2, SMO, PCDH9, DYRK3, KCNJ3, TMEM62, GPM6A, SLITRK6, IL17RA, TMEM131L, CACNA2D1, OAT, MYO1G, GABRG1, ANPEP, BEX5, BRINP2, DLG2, SFRP2, SLC39A14, NANOG, SINHCAF, COL5A2, CBLB, DGKB, INO80D, HS3ST1, TRIM13, CYB561, SYNE4, MAD2L2, LDB2, STK38L, CCDC88A, LSAMP, DYNC2LI1, FRS2, PRSS33, NQO1, MAPK8IP2, CALCB, G3BP2, CAMKV, CATSPER1, LXN, SSBP2, PCYOX1L, CAPRIN2, SFXN3, CEND1, HEBP2, TKTL1, ATP6V1G2, SCML2, REC8, QSER1, TRAF3IP2, GAPDH, CCDC181, SLC75A1, SYT10, UCHL1, ZNF397, BBS9
